Paper: PMC13634571
Source: Rummagene, which extracts columns of genes from supplementary tables. Genes are given as human symbols even where the study used another organism, and not in the table's order.

Column: mmc2.xlsx-ID-Unnamed_1
Genes (16): PMPCB BIK PC MTERF1 TOP3A NSUN4 NUDT13 SLC25A44 NNT UQCRQ BCL2L11 MRPL23 MUTYH GCDH TRMT1 QDPR

Column: mmc3.xlsx-Sheet1-Table_2_SMR_analysis_for_association_between_mitochondrial_gene_expression_and_breast_cancer
Genes (13): MRPS16 MTX1 NIT2 COX5A UQCRC1 FDPS MUTYH MPC2 MRPS18C HSCB SURF1 NUDT13 NSUN2

Column: mmc4.xlsx-Table3-pqtlgensmr汇总-Table_3_SMR_analysis_for_association_between_mitochondrial_gene_encoded_protein_and_breast_cancer
Genes (9): FH KYAT3 SARS2 NIT2 NUDT2 DCXR PPA2 ACADVL DNAJC30
